Paper: PMC7477282
Source: Rummagene, which extracts columns of genes from supplementary tables. Genes are given as human symbols even where the study used another organism, and not in the table's order.

Column: jpsa-53-118.nxml--Gene_symbol
Caption: The chicken-specific primers were designed with Primer Express software (**Table 1**)  Primers for real time PCR1FASNPPARγAGPAT9LPLCPT1ACPT1BACADLMGLβ-actin
Genes (5): CPT1B, FASN, CPT1A, LPL, ACADL
